Gene lists read by software from the paper's tables and supplementary files (Rummagene). Names were converted to human gene symbols, whatever the organism studied; row order is not kept.

Genes (225): ABAT, ABCA7, ABTB1, ACOX3, ACTA2, ADAMTS4, ADAMTS6, ADHFE1, AGPAT3, AICDA, AKR1D1, AMACR, AMHR2, ANG, ANGPT2, ANKMY1, ANXA4, AOC2, APBB3, APOA2, ARFGAP3, ARHGAP24, ARL4D, ARRDC3, ASNS, ATOSA, ATOSB, ATP8B3, B3GNT8, BAX, BHLHA15, BRD2, BTBD19, C16orf86, C19orf84, C1QTNF3, C1orf162, CADM2, CAMKMT, CAPN12, CAPS, CCDC141, CCDC159, CCDC87, CCPG1, CD226, CDK20, CDK5, CDKL2, CEP19, CFLAR, CHD2, CHODL, CHRNA10, CLDN15, CLDN16, CLDN18, CLEC4A, CLIP3, CMYA5, CNTNAP3, CORO2B, CRELD2, CTF1, CTSK, DGKB, DNAH7, DNAJB13, DNAJC25, DNALI1, DOK3, DPPA2, DRC10, ECM1, EFEMP2, EFHB, EID3, ENKUR, ERMN, FAM13B, FAM184A, FAM47E, FAS, FBXO43, FERMT3, FES, FLRT3, FMO4, FOLR1, FSHR, GAB2, GCNT4, GDA, GPCPD1, GPM6A, GPR151, GPR35, GPX2, GSDMC, HENMT1, HOGA1, HPGDS, HSD17B14, IFI16, IFIH1, IFRD1, IFT46, IGSF10, INO80, ISG20, IVNS1ABP, IZUMO4, KCNJ14, LEAP2, LGALS3BP, LIPA, LMO7, LRP10, LRRC23, LRRC37B, LTC4S, LYG1, LYST, MAP1LC3A, MAPK10, MFAP4, MGST2, MOB3C, MORN2, MSS51, MTHFD2, MUC19, MYH3, MYL9, NBPF10, NBPF12, NBPF14, NEB, NEDD9, NEK11, NFKBIA, NKAIN2, NPHP1, NPIPB11, NPR2, NRBP2, NRN1L, NT5C2, NTS, NUCB2, NYAP1, OR51M1, OR52A1, OSCP1, PAQR7, PIH1D2, PILRA, PLA2G4C, PLK2, PLPP5, PNPLA6, POPDC2, PPP1R9B, PRRG2, PSG9, PTAFR, PTGES3L, PTK2B, PVRIG, RAB26, RAP2B, RAPGEF3, RGS5, RNF19A, RNF208, RPL22L1, S100A6, S100Z, SAMD15, SH2D6, SH3BP5, SLC22A1, SLC25A34, SLC35E4, SLC46A3, SLC7A11, SLC8A1, SLC9A9, SLCO4C1, SOX15, SP140, SPAG1, SPAG8, STEAP1B, STK31, SULT1C4, SYTL3, TAGLN, TAS2R5, TBC1D3L, TCP11L1, TMC1, TMEM86B, TNFSF10, TOM1L2, TP53INP1, TPM2, TRAF1, TRDN, TRPV1, TSNAXIP1, TYW1B, UCP3, USH2A, USHBP1, USP49, VAV3, VIT, VMAC, WDR38, WFIKKN1, YPEL3, ZNF18, ZNF37A, ZNF383
Column: supplementary_data_4_bbaf004.xlsx-Supplementary_Data_4-Supplementary_Data_4

Genes (261): ABCD1, ABLIM2, ACTC1, ADAM33, ADAMTSL5, ADGRB1, ADGRB2, ADGRG3, AJAP1, ALDH1A3, ANK1, ANKRD53, ANO1, APLP1, AQP5, ARHGAP40, B3GNT9, B4GALNT1, BAIAP3, BARX1, BHLHE22, BMP3, BMP7, BPIFB3, BPIFB4, BRINP2, BTG2, C14orf39, CACNG6, CADM1, CADM3, CALCOCO1, CALY, CAMK2N1, CAPSL, CBFA2T3, CCDC160, CCDC184, CCNO, CDH15, CDX1, CDX2, CELF3, CFAP46, CFAP74, CHRM4, CHRNB4, CIMAP1B, CIMIP1, CMTM5, CNTFR, CNTN2, COL16A1, COL1A1, COL20A1, COL2A1, COL4A6, COL5A3, COX6B2, CPLX1, CPZ, CRB2, CRIP2, CRTAC1, CTCFL, CXCL16, CXCR4, CYP26A1, CYTL1, DGKG, DGKK, DNAAF3, DQX1, DRC7, DRD2, DRP2, DUOX1, DUSP4, EBF3, EDA2R, EFHC2, EPAS1, F10, FAM222A, FAM89A, FBXL8, FGF19, FGF8, FGFR3, FGFRL1, FOXA1, FOXG1, FOXJ1, FOXO6, FRMPD4, GABRD, GAD1, GBX2, GDF10, GDNF, GGN, GIPR, GJB3, GJB5, GPC4, GRHL3, GRID1, GRIK2, GRM4, GUCY2D, HECW1, HLX, HMCN2, HNF1B, HSF4, IGSF21, IKZF3, IL11, ILDR2, IRX3, IRX5, ISLR, ISLR2, ISM1, ITGA9, ITIH5, KANK3, KCNB1, KCND1, KCNF1, KCNJ10, KCNJ12, KCNJ5, KCNK12, KIF19, KIRREL2, KLHDC7A, KLK6, KRT17, LDLRAD4, LEF1, LFNG, LHX5, LMO2, LONRF3, LRFN2, MAFA, MAOA, MAPK8IP2, MAPRE3, MBNL2, MCIDAS, MEIS1, MT1E, MT1G, MTSS1, MXD4, MYF6, MYLK2, NCAM1, NEFL, NHLH2, NKX1-2, NKX2-2, NOS3, NOTO, NPDC1, NPM2, NTF3, NTF4, NTNG2, NWD2, OLFM1, OTOF, PCSK1N, PDE8B, PDGFB, PKDCC, PKNOX2, PLEKHA6, PLEKHD1, PLXNA4, PRDM1, PRMT8, PRR29, PRRT4, PRSS22, PRSS50, PSAPL1, PTGDS, PTH1R, PYY, RBM20, RP1L1, RUNDC3A, SCN2B, SCUBE1, SHE, SHH, SHISA6, SHROOM4, SIGLEC6, SLC17A7, SLC30A3, SLC38A3, SLC4A11, SLC6A17, SLC7A10, SLIT1, SMOC2, SOX17, SOX7, SPAG6, SPATA31F3, SRRM4, SSTR3, STC2, SYN1, SYP, SYT5, TBX3, TCHH, TEKT1, TESC, TEX15, TFF3, THBD, TMEM121, TMEM151B, TMEM190, TMEM229B, TMEM92, TNC, TNFRSF1B, TNNT2, TPSD1, TRADD, TRIM36, TRIM54, TRIM67, TRPM2, TSPAN11, TSPAN7, TTBK1, TTLL10, TTLL9, TUBB3, TWIST1, TYMP, UBXN10, ULBP1, UTF1, VGF, VSIG2, VSTM2L, WFDC2, WNT3A, WNT4, ZBTB7C, ZCCHC12, ZNF385C
Column: supplementary_data_4_bbaf004.xlsx-Supplementary_Data_4-Unnamed_1

Genes (526): ABCA1, ABCG1, ACKR3, ACP5, ACSM4, ACTA1, ACTN2, ACTN3, ADAMTS18, ADAMTS20, ADCY8, ADGRE2, ADGRG1, ADGRG2, ADGRG7, ADRA2A, ADRB2, AFF3, AHNAK, AKAP14, ALDH1L2, ALS2CL, AMBP, AMDHD1, AMN, ANGPT4, ANGPTL4, ANKRD44, ANKRD65, ANO9, ANPEP, ANXA3, AOC3, AP3B2, APCDD1L, APOL3, ARHGAP22, ARHGAP30, ARHGDIG, ARNT2, ATP13A5, ATP8A2, B3GNT7, BBC3, BCAR3, BCL2L14, BMF, BMP2, BMPER, BOC, BST2, C1QTNF6, C1orf210, C22orf42, C2orf72, C3, C8orf48, CA12, CADPS, CAPN13, CARNS1, CASQ2, CBR3, CCDC170, CCKBR, CD164L2, CD177, CD247, CD70, CD72, CD8B, CDH11, CDH20, CDH7, CDKN1A, CEBPD, CES3, CES4A, CFAP100, CFAP184, CFAP206, CFAP45, CFAP54, CFAP57, CFAP73, CHAC1, CHGB, CHP2, CHRD, CHRNB2, CIMAP3, CIMIP5, CIROZ, CLDN3, CLIC3, CLVS2, CNGA4, CNR1, CNTNAP5, COL23A1, COL5A2, COL9A2, COL9A3, COLEC12, COLGALT2, COLQ, CREB3L1, CREB5, CRHBP, CRIP1, CRX, CRYM, CST1, CST2, CST4, CST5, CTNNA2, CTSF, CXCL12, CXCL17, CYP2B6, CYP7B1, DACT2, DAW1, DCDC1, DCLK3, DEFA6, DENND2D, DENND6B, DEPDC7, DGKQ, DHRS2, DISP2, DLEC1, DLEU7, DNAAF19, DNAH11, DNAH9, DNAI1, DNAI2, DNASE1L3, DNER, DNM3, DRC1, DRC11, DUSP18, DYNC1I1, EFEMP1, EFHD1, EFNB2, EGF, EHD2, ELF3, ELMO1, ENTREP1, EPB41L3, EPHB1, EPOR, EPS8, EPS8L2, ERN2, ERO1B, ERRFI1, ESRRG, ETV3L, F13A1, FA2H, FAM110C, FAM124B, FAM174B, FAM20A, FAM43A, FAM78A, FBLN5, FBLN7, FGF18, FHAD1, FLVCR2, FMN2, FN1, FNDC4, FNDC7, FOSL1, FOXI2, FREM1, FRRS1L, FST, FSTL5, FUT3, FZD5, FZD8, GAL3ST4, GALR2, GAP43, GAS2L1, GCK, GCNT3, GDF15, GJA4, GJD3, GLIPR1L1, GLYATL2, GPR141, GPR162, GPR37, GPRC5C, GPX3, GRM1, GRM3, GUCY1A2, HAS2, HAS3, HBEGF, HERC5, HESX1, HEY1, HGF, HIVEP3, HMCN1, HNF4A, HPGD, HPSE2, HS3ST2, HSPB8, ICAM1, IDUA, IGDCC4, IGFBP5, IGFBP6, IL17B, IL1R1, IL6R, INA, INHBE, INPP5D, IQUB, ITGB3, ITGB8, ITIH4, ITPKB, KANK4, KCNH5, KCNJ2, KCNQ5, KCNS1, KCNV1, KDR, KIAA0319, KIF26B, KLF5, KLF8, KLF9, KLHDC8A, KLK7, KLRG2, LBH, LCN12, LDHD, LHFPL2, LHFPL3, LIFR, LIX1L, LMCD1, LMNTD2, LMOD1, LMOD2, LOX, LPAR3, LRG1, LRIG3, LRP1B, LRP4, LRRC25, LRRC43, LRRC56, LRRC73, LRRC9, LRRN4, LUZP2, LYPD6B, MAF, MAGEL2, MALL, MAMDC2, MAP1A, MAP3K5, MAP6, MAPK11, MASP1, MATCAP2, MATN3, ME3, MESP1, MFAP5, MFSD6L, MISP, MLPH, MMP15, MMP19, MMP23B, MOBP, MOCOS, MSGN1, MST1, MXRA5, MYC, MYL7, MYOCD, MYOF, MYRIP, NACAD, NEURL1, NFATC4, NGEF, NME9, NMNAT2, NPAS4, NPR1, NRROS, NRXN1, NT5E, NTN4, NUDT8, NXPH3, OLFML2A, OPCML, OR51Q1, OSMR, OVCH2, P2RY6, PACSIN1, PAOX, PCDH7, PCDH9, PCSK1, PCSK4, PCSK9, PDE11A, PDE4B, PDIA2, PDK4, PDZK1, PDZRN4, PEG10, PENK, PGR, PHLDA3, PIK3R6, PLA2R1, PLCD1, PLCXD3, PLEKHB1, PLIN5, PLLP, PLPP2, PLSCR4, PLXDC1, POMC, PPARA, PPFIBP2, PROB1, PROSER2, PRSS33, PRSS35, PSKH2, PTCH2, PTCHD4, PTGDR, PTPRM, RAB17, RAB36, RAB3B, RAB40B, RASEF, RASGRF2, RASGRP1, RASGRP4, RASSF6, RBM24, RBM46, RBP1, RCAN3, REEP6, RELN, RFTN1, RGCC, RGS11, RGS16, RGS7BP, RGS9, RIPPLY3, RNASE1, RNF152, RSPH1, RSPH4A, RYR1, S100A10, S1PR1, S1PR3, SACK1A, SAMD14, SAMD3, SBK2, SBK3, SCN3B, SDC4, SEMA3C, SEMA3D, SEMA4A, SEMA6D, SERPINE1, SERPINE2, SFMBT2, SFXN3, SGIP1, SH2D1B, SH3TC1, SHD, SHISA2, SHISA4, SLC13A4, SLC16A9, SLC1A2, SLC22A2, SLC22A31, SLC24A3, SLC35F3, SLC36A2, SLC40A1, SLC5A9, SLC7A14, SLC7A5, SLCO2A1, SMARCA2, SMIM10L2A, SMTNL1, SOCS3, SORCS1, SOX10, SPACA9, SPATA17, SPATA18, SPHK1, SPIRE2, SPMIP8, SPOCK2, SPON2, SRY, SST, ST3GAL6, ST6GALNAC2, ST6GALNAC5, STARD9, STEAP3, STK32B, STMN3, STRIP2, SULF2, SYCP2L, SYNPO, SYNPR, TAC1, TACR3, TBX10, TBXA2R, TDRD7, TEK, TEKT2, TFAP2E, THBS2, THPO, THSD7B, TIGD3, TLE2, TLE6, TLL1, TMEM119, TMEM125, TMEM145, TMEM151A, TMEM200B, TMEM269, TMOD1, TMTC1, TNFAIP2, TNFRSF10C, TNFRSF18, TNFSF14, TNFSF9, TP53INP2, TPH1, TRABD2A, TRPC4, TRPC6, TRPC7, TRPV3, TSEN15, TSHR, TSHZ1, TSPAN12, TSPOAP1, TTC29, TTC9, TYRO3, UAP1L1, UMODL1, UNC13C, VIL1, VIPR2, VTN, VWA3A, VWA3B, VWDE, VWF, WFIKKN2, WNT5B, WNT8A, XDH, XG, XKR4, ZAP70, ZBBX, ZDHHC15, ZMYND10, ZNF157, ZSCAN12
Column: supplementary_data_4_bbaf004.xlsx-Supplementary_Data_4-Unnamed_2

Paper: PMC11725390
